Gene lists read by software from the paper's tables and supplementary files (Rummagene). Names were converted to human gene symbols, whatever the organism studied; row order is not kept.

Genes (19): ABCC2, ABCG2, CYP1A1, CYP1A2, CYP2A6, CYP2C19, CYP2C8, CYP2D6, DPYD, GSTP1, NAT2, SLC15A2, SLC22A1, SLCO1B1, SLCO1B3, SLCO2B1, TPMT, UGT1A1, UGT2B7
Column: v1.xml-Table_2-Gene_symbol

Genes (11): ABCC2, CYP1A1, CYP1A2, CYP2C19, CYP2C8, CYP2C9, NAT2, SLCO1B1, SLCO1B3, TPMT, UGT2B15
Column: v1.xml-Table_3-Gene_symbol

Genes (11): ABCB1, ABCC2, CYP1A1, CYP2A6, CYP2C19, SLC22A2, SLCO1B1, SLCO1B3, SLCO2B1, TPMT, UGT2B15
Column: v1.xml-Table_4-Unnamed_1

Genes (12): ABCC2, CYP1A1, CYP1A2, CYP2A6, CYP2D6, NAT2, SLC15A2, SLC22A1, SLCO1B1, SLCO2B1, TPMT, UGT2B7
Column: v1.xml-Table_5-Gene_symbol

Paper: PMC8651049
